Paper: PMC6580642
Gene lists read by software from the paper's tables and supplementary files (Rummagene). Names were converted to human gene symbols, whatever the organism studied; row order is not kept.

Column: 13071_2019_Article_3563.nxml--SLN_formula
Caption: Different SLN-PZQ formulations were prepared (Table **1**)  Composition of solid lipid nanoparticle formulations and their physicochemical properties when loaded with PZQLabrafil: Plurol oleiqueF1F2F3F4F5F6F7F8F9
Genes (7): ATP5PF, F2, F3, F5, F7, F8, F9
